Gene lists read by software from the paper's tables and supplementary files (Rummagene). Names were converted to human gene symbols, whatever the organism studied; row order is not kept.

Genes (19): AQP5, AQP9, CLIC1, KCNH1, KCNJ11, KCNK15, KCNK17, KCNK2, KCNK9, KCNN4, KCNQ1, SCN2A, TRPC1, TRPC6, TRPM7, TRPV1, TRPV2, TRPV4, TRPV6
Column: 139.nxml-Table_1-Channel

Paper: PMC10831335
